Gene lists read by software from the paper's tables and supplementary files (Rummagene). Names were converted to human gene symbols, whatever the organism studied; row order is not kept.

Genes (36): BCL6, CCL2, CCR7, CCR8, CD163, CD19, CD2, CD3D, CD68, CD79A, CD86, CD8A, CD8B, FOXP3, GATA3, GZMB, HLA-DPA1, HLA-DPB1, HLA-DRA, IL10, IL13, IL17A, KIR2DL1, KIR2DL4, KIR2DS4, KIR3DL1, KIR3DL2, KIR3DL3, LAG3, MS4A4A, STAT1, STAT3, STAT4, STAT5A, STAT5B, STAT6
Column: jcav12p3997.nxml--Biomarkers
Caption: T cells (Cor = 0.105, P = 2.08e-02), Macrophage (Cor = 0.14, P = 2.00e-0**3**)  Correlation analysis between ADORA1 and gene biomarkers of immune cells in THCA (TIMER)P-valueCD8ACD8BCD3D0.278CD2CD19CD79ACD86CD115 (CSF1R)CCL2CD68IL10INOS (NOS2)0.3630.284CD1630.239MS4A4ACD66b (CEACAM8)0.374CCR7KIR2DL10.11KIR2DL4KIR3DL1KIR3DL2KIR3DL3KIR2DS4HLA-DPB10.38HLA-DRAHLA-DPA1BDCA-1 (CD1C)BDCA-4 (NRP1)CD11c (ITGAX)T-bet (TBX21)STAT4STAT1IFN-g (IFNG)TNF-a (TNF)GATA3STAT6STAT5AIL13BCL6STAT3IL17AFOXP3CCR8STAT5BTGFb (TGFB1)PD-1 (PDCD1)0.275LAG3TIM-3 (HAVCR2)GZMB

Paper: PMC8176250
